Gene lists read by software from the paper's tables and supplementary files (Rummagene). Names were converted to human gene symbols, whatever the organism studied; row order is not kept.

Genes (2297): AAK1, AAMP, AARS1, AASDHPPT, ABCB1, ABCB11, ABCC1, ABCC4, ABCE1, ABCF1, ABCF2, ABHD10, ABHD14B, ABI1, ABI2, ABR, ABRAXAS2, ACAA2, ACACA, ACAP2, ACAT1, ACAT2, ACBD3, ACE, ACIN1, ACLY, ACO1, ACO2, ACOT13, ACOT7, ACP1, ACSL3, ACSL4, ACTA1, ACTB, ACTBL2, ACTG1, ACTL6A, ACTN1, ACTN4, ACTR10, ACTR1A, ACTR1B, ACTR2, ACTR3, ADAM10, ADAM15, ADAM9, ADAMTS1, ADAR, ADCY9, ADD1, ADD2, ADGRE5, ADGRL2, ADH5, ADI1, ADIPOR1, ADISSP, ADK, ADPRS, ADRM1, ADSL, ADSS2, AFDN, AFG2A, AFG2B, AGFG1, AGK, AGL, AGTRAP, AHCY, AHCYL1, AHCYL2, AHNAK, AHSA1, AIDA, AIFM1, AIMP1, AIMP2, AIP, AK1, AKAP12, AKR1A1, AKR1B1, AKR7A2, AKT2, ALCAM, ALDH1A1, ALDH1A2, ALDH1B1, ALDH2, ALDH7A1, ALDH9A1, ALDOA, ALDOC, ALPL, AMOT, ANAPC7, ANK2, ANK3, ANKFY1, ANKHD1, ANKRD17, ANKRD28, ANO6, ANP32A, ANP32B, ANXA1, ANXA11, ANXA2, ANXA3, ANXA4, ANXA5, ANXA6, ANXA7, AP1B1, AP1G1, AP1M1, AP1S1, AP1S2, AP2A1, AP2A2, AP2B1, AP2M1, AP2S1, AP3B1, AP3D1, AP3M1, AP3S1, APEH, APEX1, API5, APOD, APOE, APPL1, APRT, ARCN1, ARF3, ARF4, ARF5, ARF6, ARFGAP2, ARFIP1, ARHGAP1, ARHGAP17, ARHGDIA, ARHGEF2, ARID1A, ARIH1, ARIH2, ARL1, ARL13B, ARL2, ARL3, ARL8B, ARMC8, ARPC1A, ARPC1B, ARPC2, ARPC3, ARPC4, ARPC5, ARPC5L, ASCC1, ASMTL, ASNS, ASPSCR1, ATG16L1, ATG3, ATG4B, ATG4C, ATG7, ATIC, ATP11A, ATP11C, ATP1A1, ATP1A2, ATP1A3, ATP1B1, ATP1B3, ATP2B1, ATP2B4, ATP5F1B, ATP6AP1, ATP6AP2, ATP6V0A1, ATP6V0D1, ATP6V1A, ATP6V1B2, ATP6V1E1, ATP6V1G1, ATP6V1H, ATP7A, ATRN, ATXN10, ATXN2L, ATXN3, AVL9, B3GAT3, B4GAT1, BABAM1, BABAM2, BAG2, BAG6, BAIAP2, BAIAP2L1, BANF1, BASP1, BCAS2, BCAT2, BCCIP, BCLAF1, BDH2, BIN1, BLMH, BLVRA, BLVRB, BMP1, BPGM, BPNT1, BRCC3, BROX, BSG, BTN2A1, BUB3, BYSL, BZW1, BZW2, C1R, C2CD5, CAB39, CABLES2, CACNA2D1, CACYBP, CAD, CALD1, CALM3, CALML3, CALML5, CALR, CAMK1, CAMK2D, CAMK2G, CAND1, CAND2, CANT1, CAP1, CAP2, CAPN1, CAPN2, CAPNS1, CAPRIN1, CAPZA1, CAPZA2, CAPZB, CARHSP1, CARM1, CARS2, CASK, CASP14, CASP3, CBFB, CBL, CBR1, CBR3, CBS, CBX1, CBX3, CBX5, CC2D1A, CC2D1B, CCAR1, CCAR2, CCDC22, CCDC6, CCDC93, CCNK, CCNY, CCNYL1, CCT2, CCT3, CCT4, CCT5, CCT6A, CCT6B, CCT7, CCT8, CCZ1B, CD109, CD151, CD276, CD2AP, CD2BP2, CD44, CD46, CD47, CD55, CD58, CD59, CD63, CD81, CD82, CD9, CD99, CD99L2, CDC16, CDC23, CDC27, CDC37, CDC42, CDC42BPA, CDC42BPB, CDC50A, CDC5L, CDH2, CDK1, CDK16, CDK17, CDK2, CDK4, CDK5, CDK5RAP3, CDK9, CDKN2A, CDKN2AIP, CDSN, CELF1, CEP55, CFAP20, CFL1, CFL2, CHAF1B, CHD4, CHERP, CHMP1A, CHMP1B, CHMP2A, CHMP2B, CHMP3, CHMP4A, CHMP4B, CHMP5, CHMP6, CHORDC1, CHST14, CIAO1, CIAO2B, CIAPIN1, CILP2, CKAP5, CKB, CLASP1, CLASP2, CLDN6, CLDND1, CLIC1, CLIC4, CLINT1, CLNS1A, CLPB, CLPP, CLSTN1, CLSTN3, CLTA, CLTC, CLU, CLUH, CMAS, CMPK1, CMTM6, CNBP, CNDP2, CNN3, CNNM3, CNNM4, CNOT1, CNOT9, CNP, CNTN1, COA3, COCH, COL18A1, COLGALT1, COMMD3, COMMD4, COMMD6, COMMD8, COPA, COPB1, COPB2, COPE, COPG1, COPG2, COPS2, COPS3, COPS4, COPS5, COPS6, COPS7A, COPS7B, COPS8, COPZ1, CORO1A, CORO1B, CORO1C, CORO7, COTL1, COX7A2, CPD, CPE, CPNE1, CPNE2, CPNE3, CPNE8, CPOX, CPSF1, CPSF2, CPSF3, CPSF4, CPSF6, CPSF7, CPT2, CPXM1, CRABP1, CRABP2, CRK, CRKL, CRLF3, CRYZ, CS, CSDE1, CSE1L, CSK, CSNK1G1, CSNK1G2, CSNK1G3, CSNK2B, CSPG4, CSRP1, CSRP2, CSTA, CSTB, CSTF1, CSTF2, CSTF2T, CSTF3, CTBP1, CTBP2, CTNNA1, CTNNB1, CTNNBL1, CTNND1, CTPS1, CTPS2, CTSD, CTTN, CUL1, CUL2, CUL3, CUL4A, CUL4B, CUL5, CWF19L1, CXADR, CXCR4, CYFIP1, CYFIP2, CYRIB, CZIB, DAAM1, DARS1, DAZAP1, DBI, DBN1, DBNL, DBR1, DCAF7, DCBLD2, DCD, DCK, DCPH1, DCPS, DCTD, DCTN1, DCTN2, DCTN4, DCTPP1, DCUN1D5, DCXR, DDAH1, DDAH2, DDB1, DDI2, DDT, DDX1, DDX17, DDX19A, DDX39A, DDX39B, DDX3X, DDX46, DDX5, DDX6, DEK, DENND10, DENR, DFFA, DHPS, DHRS11, DHX15, DHX16, DHX36, DHX9, DIAPH1, DIAPH2, DICER1, DIP2A, DIP2B, DIPK2A, DIS3, DIS3L2, DKC1, DLG1, DLG3, DNAAF10, DNAAF5, DNAJA1, DNAJA2, DNAJB1, DNAJB11, DNAJB4, DNAJB6, DNAJC13, DNAJC3, DNAJC5, DNAJC7, DNM1, DNM1L, DNM2, DNPH1, DOCK7, DOP1B, DPH1, DPH2, DPH5, DPP9, DPYSL2, DPYSL3, DPYSL5, DRG1, DRG2, DSC1, DSC2, DSG1, DSG2, DSP, DST, DSTN, DTD1, DTNA, DUSP3, DYNC1H1, DYNC1I2, DYNC1LI1, DYNC1LI2, DYNLL1, DYNLL2, DYNLRB1, DYNLT1, ECE1, ECPAS, EDC4, EDIL3, EEA1, EEF1A1, EEF1A2, EEF1B2, EEF1D, EEF1E1, EEF1G, EEF2, EEFSEC, EFL1, EFNB1, EFR3A, EFR3B, EFTUD2, EGFL7, EHD1, EHD3, EHD4, EIF1, EIF1AX, EIF2A, EIF2AK2, EIF2B1, EIF2B2, EIF2B3, EIF2B4, EIF2B5, EIF2S1, EIF2S2, EIF2S3, EIF3A, EIF3B, EIF3C, EIF3D, EIF3E, EIF3F, EIF3G, EIF3H, EIF3I, EIF3J, EIF3K, EIF3L, EIF3M, EIF4A1, EIF4A2, EIF4A3, EIF4E, EIF4G1, EIF4G2, EIF4G3, EIF4H, EIF5, EIF5A, EIF5B, EIF6, EIPR1, ELAC2, ELAVL1, ELOB, ELOC, ELP1, ELP2, ELP3, EMB, EMG1, EML2, EML4, ENAH, ENO1, ENO2, ENO3, ENPP1, ENSA, EPB41, EPB41L1, EPB41L2, EPB41L3, EPB41L5, EPCAM, EPHA2, EPHA3, EPHA7, EPHB2, EPHB3, EPHX2, EPN1, EPPK1, EPRS1, EPS15, EPS8, ERBB2, ERBIN, ERH, ERI3, ERO1A, ERP44, ESD, ESYT1, ETF1, ETFA, ETFB, EWSR1, EXOC1, EXOC2, EXOC3, EXOC4, EXOC5, EXOC6, EXOC6B, EXOC7, EXOC8, EXOSC2, EXOSC3, EXOSC4, EXOSC5, EXOSC6, EXOSC7, EXOSC9, EZR, F11R, FABP5, FAF1, FAHD2A, FAM120A, FAM168B, FAM171A2, FAM91A1, FARP1, FARSA, FARSB, FAS, FASN, FBL, FBLN1, FBN2, FBXO22, FDPS, FEN1, FERMT2, FHL1, FIBP, FKBP1A, FKBP3, FKBP4, FKBP5, FLII, FLNA, FLNB, FLNC, FLOT1, FLOT2, FLVCR1, FMNL2, FMR1, FN1, FN3KRP, FNTA, FNTB, FRYL, FSCN1, FTH1, FTO, FTSJ1, FUBP1, FUBP3, FUCA2, FUS, FXR1, FXR2, FXYD6, FYCO1, FYN, G3BP1, G3BP2, G6PD, GABARAPL2, GAL, GALE, GALK1, GALM, GAN, GANAB, GAP43, GAPDH, GAPVD1, GARS1, GART, GAS7, GATAD2A, GATAD2B, GATD1, GBA1, GCA, GCLC, GCN1, GDI1, GDI2, GEMIN2, GEMIN5, GEMIN6, GET3, GET4, GFPT1, GFPT2, GFUS, GGPS1, GID8, GINS1, GINS3, GIPC1, GIT1, GJA1, GLA, GLIPR2, GLMN, GLO1, GLOD4, GLRX3, GLUL, GMDS, GMFB, GMPPA, GMPPB, GMPR2, GMPS, GNA11, GNA13, GNAI1, GNAI2, GNAI3, GNAO1, GNAQ, GNAS, GNAZ, GNB1, GNB1L, GNB2, GNB4, GNE, GNG10, GNG12, GNG2, GNG5, GNG7, GNL1, GNPDA1, GNPNAT1, GOLGA7, GOLGB1, GOLPH3, GORASP2, GOSR1, GOT1, GPCPD1, GPD1L, GPHN, GPI, GPKOW, GPM6A, GPN1, GPN2, GPN3, GPR50, GPRC5B, GPRC5C, GPRIN1, GPS1, GPX1, GPX4, GRB2, GRHPR, GRK6, GRWD1, GSDME, GSK3A, GSK3B, GSN, GSPT1, GSR, GSS, GSTM2, GSTM3, GSTO1, GSTP1, GTF2B, GTF2I, GTPBP1, GYG1, GYS1, H2AC20, H2AZ2, H2BC18, H2BC21, HADH, HAGH, HARS1, HAT1, HBB, HBS1L, HCFC1, HDAC1, HDAC2, HDDC3, HDLBP, HEATR3, HEATR6, HEBP1, HECTD1, HERC1, HGH1, HGS, HIF1AN, HINT1, HINT3, HIP1, HIP1R, HK1, HK2, HLA-A, HLA-B, HLA-C, HLCS, HMGCS1, HNRNPA0, HNRNPA1, HNRNPA2B1, HNRNPA3, HNRNPAB, HNRNPC, HNRNPD, HNRNPDL, HNRNPF, HNRNPH1, HNRNPH2, HNRNPH3, HNRNPK, HNRNPL, HNRNPM, HNRNPR, HNRNPU, HNRNPUL1, HNRNPUL2, HOOK3, HPRT1, HRAS, HS3ST3A1, HSD17B10, HSD17B4, HSP90AA1, HSP90AB1, HSP90B1, HSPA12A, HSPA13, HSPA1B, HSPA1L, HSPA2, HSPA4, HSPA4L, HSPA5, HSPA6, HSPA8, HSPA9, HSPB1, HSPBP1, HSPD1, HSPG2, HSPH1, HTATSF1, HTRA1, HTT, HUWE1, HYCC1, HYOU1, IARS1, IARS2, IDE, IDH1, IDH2, IDH3A, IDI1, IFT25, IFT27, IGF1R, IGF2BP1, IGF2BP2, IGF2BP3, IGF2R, IGSF3, IGSF8, IL1RAP, ILF2, ILF3, ILK, ILKAP, IMPA1, IMPDH2, INPP1, INPP4A, INPP5A, INPPL1, INSR, IPO11, IPO4, IPO5, IPO7, IPO8, IPO9, IQGAP1, IQGAP2, IRS4, ISOC1, IST1, ISYNA1, ITGA1, ITGA2, ITGA3, ITGA4, ITGA5, ITGA6, ITGA7, ITGAV, ITGB1, ITGB5, ITPA, JAK1, JAM3, JPT2, JUN, JUP, KARS1, KCTD12, KDM1A, KHDRBS1, KHSRP, KIAA0319L, KIF11, KIF15, KIF5B, KIF5C, KIFBP, KLC1, KLC2, KLC3, KLC4, KLRG2, KNTC1, KPLCE, KPNA1, KPNA2, KPNA3, KPNA4, KPNA6, KPNB1, KPRP, KRAS, KYAT3, L3HYPDH, LACRT, LAMP1, LAMP2, LAMTOR1, LAMTOR2, LAMTOR3, LAMTOR4, LAMTOR5, LANCL1, LANCL2, LAP3, LARS1, LASP1, LCE2B, LCMT1, LCN1, LCP1, LDHA, LDHB, LGALS1, LGALS3BP, LGALSL, LGI2, LIG1, LIMA1, LIMS1, LIN28B, LIN7A, LIN7C, LLGL1, LLGL2, LMCD1, LMNB1, LMNB2, LNPEP, LORICRIN, LPP, LRBA, LRFN1, LRRC1, LRRC40, LRRC47, LRRC57, LSM12, LSM2, LSM3, LSM4, LSM5, LSM6, LSM7, LSR, LTA4H, LTBP1, LTN1, LUC7L2, LUC7L3, LYN, LYPD1, LYPLA1, LYPLA2, LYPLAL1, LZTFL1, M6PR, MACF1, MACROH2A1, MAGED2, MAGOH, MAGOHB, MAN1A1, MAP1B, MAP1S, MAP2K1, MAP2K2, MAP3K7, MAP4, MAP4K4, MAPK1, MAPK1IP1L, MAPK3, MAPK9, MAPRE1, MAPRE3, MARCKS, MARCKSL1, MARK2, MARK3, MARS1, MAT2A, MAT2B, MATR3, MAVS, MBD3, MBLAC2, MBTPS1, MCAM, MCM2, MCM3, MCM4, MCM5, MCM6, MCM7, MCMBP, MCTS1, MDC1, MDH1, MDH2, ME2, MEAK7, MED20, MELTF, MEMO1, METAP1, METAP2, METRNL, METTL1, METTL3, MFAP2, MFAP3, MFGE8, MICALL1, MID1, MIF, MLST8, MMP11, MMP12, MMP13, MMP15, MMS19, MOB1B, MOB4, MON2, MOV10, MPG, MPI, MPP2, MPP7, MPRIP, MPST, MPZL1, MRE11, MRI1, MRPL46, MRTO4, MSH2, MSH6, MSI2, MSN, MT1X, MT2A, MTA1, MTA2, MTAP, MTHFD1, MTHFS, MTMR12, MTMR9, MTOR, MTPN, MTR, MTREX, MTX2, MVB12A, MVD, MYADM, MYG1, MYH10, MYH11, MYH14, MYH9, MYL12B, MYL6, MYO10, MYO1B, MYO1C, MYO1D, MYO1E, MYO6, MZT2B, NAA10, NAA15, NAA35, NAA50, NACA, NAE1, NAGK, NAMPT, NANS, NAP1L1, NAP1L4, NAPA, NAPG, NARS1, NASP, NCAM1, NCAPD2, NCAPG, NCBP1, NCDN, NCKAP1, NCS1, NCSTN, NDRG1, NDRG2, NDRG3, NDUFA12, NDUFS1, NDUFS2, NDUFV1, NECTIN2, NEDD1, NEDD8, NEK9, NEU1, NFYC, NGFR, NHERF1, NHERF2, NHLRC2, NHSL3, NIBAN1, NIBAN2, NID1, NID2, NIT1, NIT2, NLE1, NMD3, NME1, NME2, NME3, NMT1, NONO, NOP2, NOP56, NOTCH2, NOTCH3, NPEPPS, NPLOC4, NPM1, NPNT, NPTN, NRAS, NRBP1, NRDC, NSF, NSFL1C, NSUN2, NT5C3B, NT5DC1, NTMT1, NTPCR, NTS, NUBP1, NUCLEOLIN, NUDC, NUDCD1, NUDCD2, NUDCD3, NUDT10, NUDT16, NUDT16L1, NUDT21, NUDT4, NUDT5, NUMB, NUP153, NUP205, NUP37, NUP43, NUP50, NUP54, NUP93, NUTF2, NXN, OAF, OAT, OCLN, OCRL, OGA, OGT, OLA1, OPA1, OSBP, OSBP2, OSBPL11, OSBPL9, OSGEP, OTUB1, OTULIN, OXSR1, P3H1, P4HB, PA2G4, PAAF1, PABPC1, PABPC4, PABPN1, PACSIN2, PACSIN3, PAFAH1B1, PAFAH1B2, PAFAH1B3, PAICS, PAIP1, PAK1, PAK2, PAK4, PALLD, PALM, PALM3, PALS2, PANK4, PAPOLA, PAPSS1, PAPSS2, PARD6B, PARG, PARK7, PARP1, PARVA, PBDC1, PCBP1, PCBP2, PCBP3, PCID2, PCMT1, PCNA, PCOLCE2, PCSK6, PCYT2, PDCD10, PDCD4, PDCD5, PDCD6, PDCD6IP, PDCL3, PDE12, PDGFC, PDHA1, PDIA3, PDIA4, PDIA6, PDLIM1, PDLIM5, PDPK1, PDXK, PDXP, PEBP1, PEF1, PELP1, PFAS, PFDN1, PFDN2, PFDN4, PFDN5, PFKL, PFKM, PFKP, PFN1, PFN2, PGAM1, PGD, PGK1, PGK2, PGLS, PGM1, PGM2L1, PGM3, PGP, PHF5A, PHGDH, PHKB, PHPT1, PI4K2A, PI4KA, PIH1D1, PIK3R2, PIK3R4, PIN1, PIN4, PIP, PIP4K2A, PIP4K2B, PIP5K1A, PIP5K1C, PITPNB, PITRM1, PKM, PKN1, PKN2, PKP1, PKP2, PLAA, PLCB3, PLCD1, PLCG1, PLEC, PLOD1, PLP2, PLPBP, PLRG1, PLS1, PLS3, PLSCR1, PLTP, PLXNA1, PLXNB2, PM20D2, PMM2, PMPCA, PMPCB, PNP, PNPO, PODXL, POLA1, POLR1A, POLR1C, POLR1D, POLR2A, POLR2B, POLR2E, POLR2H, POLR2L, POLR3C, PPA1, PPA2, PPAT, PPCS, PPFIA1, PPIA, PPIB, PPIC, PPID, PPIH, PPIL1, PPIL4, PPM1A, PPM1B, PPM1F, PPM1G, PPME1, PPP1CA, PPP1CB, PPP1CC, PPP1R12A, PPP1R14B, PPP1R7, PPP1R8, PPP2CA, PPP2CB, PPP2R1A, PPP2R1B, PPP2R2A, PPP2R5D, PPP2R5E, PPP3CA, PPP4C, PPP4R3A, PPP5C, PPP6C, PPP6R1, PPP6R3, PPT1, PPWD1, PRDX1, PRDX2, PRDX3, PRDX4, PRDX5, PRDX6, PREP, PREPL, PRIM1, PRIM2, PRKAA1, PRKAA2, PRKACA, PRKAG1, PRKAR1A, PRKAR2A, PRKAR2B, PRKCA, PRKCB, PRKCD, PRKCI, PRKDC, PRKRA, PRMT1, PRMT3, PRMT5, PRMT7, PRPF19, PRPF31, PRPF4, PRPF8, PRPS1, PRPS2, PRPSAP1, PRPSAP2, PRSS23, PSAT1, PSEN1, PSEN2, PSMA1, PSMA3, PSMA4, PSMA5, PSMA6, PSMA7, PSMB1, PSMB5, PSMB6, PSMC1, PSMC2, PSMC3, PSMC4, PSMC5, PSMC6, PSMD1, PSMD10, PSMD11, PSMD12, PSMD13, PSMD14, PSMD2, PSMD3, PSMD4, PSMD6, PSMD7, PSMD8, PSMD9, PSME2, PSME3, PSME4, PSMG1, PSMG2, PSMG3, PSMG4, PSPC1, PTBP1, PTER, PTGES3, PTGFRN, PTGR1, PTK7, PTMA, PTP4A1, PTPA, PTPN11, PTPN23, PTPRA, PTPRF, PTRHD1, PUF60, PVR, PXDN, PYCR1, PYCR3, PYGB, PYGL, PYGM, QARS1, QDPR, QNG1, QSOX1, QTRT1, QTRT2, RAB10, RAB11A, RAB11B, RAB12, RAB13, RAB14, RAB18, RAB1A, RAB1B, RAB21, RAB23, RAB2A, RAB2B, RAB32, RAB35, RAB3A, RAB3D, RAB3GAP1, RAB3GAP2, RAB3IP, RAB4A, RAB5A, RAB5B, RAB5C, RAB6A, RAB6B, RAB6D, RAB7A, RAB8A, RAB8B, RAB9A, RAB9B, RABEP1, RABGAP1, RABGGTA, RABGGTB, RABL6, RAC1, RAC3, RACK1, RAD50, RAE1, RAI14, RALA, RALB, RALY, RAN, RANBP1, RANBP2, RANBP9, RANGAP1, RAP1A, RAP1B, RAP1GDS1, RAP2A, RAP2B, RAP2C, RARS1, RASA2, RBBP4, RBBP7, RBM12, RBM17, RBM25, RBM39, RBM4, RBM42, RBM8A, RBMS1, RBMX, RBPJ, RBX1, RCC1, RCC2, RCOR1, RDX, RECQL, RELA, RELL1, REPS1, RFC2, RFC3, RFC4, RFC5, RFTN1, RHEB, RHOA, RHOB, RHOC, RHOG, RIC8A, RIOK1, RNASEH2A, RNASEH2C, RNF114, RNF20, RNF40, RNF7, RNH1, RNMT, RNPEP, RO60, ROCK1, ROCK2, RP2, RPA1, RPA2, RPA3, RPAP1, RPAP3, RPE, RPL10, RPL10A, RPL11, RPL12, RPL13, RPL13A, RPL14, RPL15, RPL17, RPL18, RPL18A, RPL19, RPL21, RPL22, RPL23, RPL23A, RPL24, RPL26, RPL26L1, RPL27, RPL27A, RPL28, RPL29, RPL3, RPL30, RPL31, RPL32, RPL34, RPL35, RPL35A, RPL36, RPL36AL, RPL37A, RPL38, RPL4, RPL5, RPL6, RPL7, RPL7A, RPL8, RPLP0, RPLP1, RPLP2, RPP30, RPRD1B, RPS10, RPS11, RPS12, RPS13, RPS14, RPS15, RPS15A, RPS16, RPS17, RPS18, RPS19, RPS2, RPS20, RPS21, RPS23, RPS24, RPS25, RPS26, RPS27, RPS27A, RPS27L, RPS28, RPS3, RPS3A, RPS4X, RPS4Y1, RPS5, RPS6, RPS6KA1, RPS6KA3, RPS7, RPS8, RPS9, RPSA, RPTOR, RPUSD2, RRAGA, RRAGC, RRAS, RRAS2, RRM1, RRM2, RRP9, RSPRY1, RTCA, RTCB, RTF1, RTN4, RTRAF, RUVBL1, RUVBL2, S100A10, S100A11, S100A14, S100A7, SAAL1, SAE1, SAFB, SAMHD1, SAR1A, SAR1B, SARS1, SART3, SBDS, SBSN, SCAMP1, SCAMP2, SCAMP3, SCAMP4, SCARB2, SCARF2, SCFD1, SCPEP1, SCRIB, SCRN1, SCYL1, SDCBP, SDF4, SDHA, SDK2, SDSL, SEC13, SEC16A, SEC22B, SEC23A, SEC23B, SEC23IP, SEC24A, SEC24C, SEC24D, SEC31A, SEH1L, SEPHS1, SEPHS2, SEPTIN11, SEPTIN2, SEPTIN5, SEPTIN6, SEPTIN7, SEPTIN8, SEPTIN9, SERBP1, SERPINB6, SERPINB9, SERPINE2, SERPINH1, SESN2, SET, SETD3, SF1, SF3A1, SF3A2, SF3A3, SF3B1, SF3B2, SF3B3, SF3B5, SF3B6, SFPQ, SGTA, SH3GL1, SH3GLB1, SH3GLB2, SHMT1, SHMT2, SHOC2, SHPK, SHTN1, SIRT2, SIRT5, SKIC2, SKIC3, SKIC8, SKP1, SLC12A2, SLC12A4, SLC12A7, SLC16A1, SLC16A10, SLC19A1, SLC1A4, SLC1A5, SLC29A1, SLC29A2, SLC2A1, SLC30A1, SLC31A1, SLC38A2, SLC39A10, SLC39A14, SLC39A6, SLC3A2, SLC44A1, SLC44A2, SLC4A7, SLC5A3, SLC5A6, SLC6A11, SLC6A6, SLC6A8, SLC7A1, SLC7A11, SLC7A5, SLC9A1, SLIRP, SLK, SLTM, SMARCA4, SMARCA5, SMARCC1, SMARCC2, SMARCE1, SMC1A, SMC2, SMC3, SMC4, SMPDL3B, SMS, SMU1, SMYD5, SNAP23, SNAPIN, SND1, SNF8, SNRNP200, SNRNP40, SNRNP70, SNRPA, SNRPA1, SNRPB, SNRPB2, SNRPC, SNRPD1, SNRPD2, SNRPD3, SNRPE, SNRPF, SNRPG, SNTB1, SNTB2, SNU13, SNW1, SNX1, SNX2, SNX27, SNX5, SNX6, SNX9, SOD1, SORD, SPAG9, SPRR1A, SPRR1B, SPRR2E, SPRYD7, SPTAN1, SPTBN1, SRC, SRGAP1, SRGAP2, SRI, SRM, SRP14, SRP19, SRP54, SRP68, SRP72, SRP9, SRPK1, SRRT, SRSF1, SRSF2, SRSF3, SRSF7, SRSF9, SSB, SSBP1, SSRP1, ST13, STAM, STAM2, STAMBP, STAT1, STAT3, STAU1, STEAP3, STIP1, STK10, STK24, STK26, STK3, STK4, STMN1, STOM, STRAP, STRBP, STRN, STRN3, STRN4, STUB1, STX12, STX16, STX2, STX3, STX4, STX6, STX7, STX8, STXBP1, STXBP2, STXBP3, SUB1, SUGT1, SULT1A1, SUMO1, SUMO3, SUPT16H, SUPT5H, SUPT6H, SVIP, SWAP70, SYAP1, SYMPK, SYNCRIP, SYNGR1, SYNGR2, SYPL1, TAB1, TAF15, TAGLN2, TALDO1, TAOK1, TAOK2, TAOK3, TARBP2, TARDBP, TARS1, TARS3, TATDN1, TBC1D10A, TBC1D10B, TBC1D13, TBC1D15, TBC1D24, TBC1D4, TBCA, TBCB, TBCD, TBCE, TBL1XR1, TCERG1, TCOF1, TCP1, TERF2IP, TES, TF, TFG, TFRC, TGFB1, TGM1, TGOLN2, THBS1, THBS2, THOC3, THOC6, THOP1, THRAP3, THSD4, THYN1, TIA1, TIAL1, TIGAR, TIMM13, TIMM50, TIMP1, TKFC, TKT, TLE1, TLE3, TLE4, TLN1, TLN2, TM9SF2, TM9SF3, TM9SF4, TMED10, TMEM165, TMEM237, TMEM9, TMSB10, TMSB4X, TNC, TNFRSF10B, TNFRSF10D, TNIK, TNPO1, TNPO2, TNPO3, TOMM34, TOMM70, TOR1B, TP53RK, TPBG, TPI1, TPM3, TPM4, TPMT, TPP2, TPT1, TRA2B, TRAP1, TRAPPC11, TRAPPC3, TRAPPC5, TRAPPC8, TRIM28, TRIP13, TRMT1, TRMT112, TRMT5, TRMT6, TRMT61A, TRNT1, TSG101, TSLIG3A, TSLIG3B, TSPAN13, TSPAN15, TSPAN6, TTC1, TTC38, TTC4, TTC7B, TTL, TTLL12, TUBA1A, TUBA1C, TUBA4A, TUBAL3, TUBB, TUBB2A, TUBB2B, TUBB3, TUBB4A, TUBB4B, TUBB6, TUBG1, TUBGCP2, TWF1, TWF2, TXLNA, TXLNG, TXN, TXNDC16, TXNDC17, TXNDC9, TXNL1, U2AF2, U2SURP, UAP1, UBA1, UBA2, UBA3, UBA5, UBA6, UBAP2L, UBE2E1, UBE2E2, UBE2I, UBE2K, UBE2M, UBE2N, UBE2O, UBE2V1, UBE2V2, UBE2Z, UBE3A, UBE3C, UBE4B, UBR4, UBTD2, UBXN1, UCHL1, UCHL3, UCHL5, UFD1, UGDH, UMPS, UNC45A, UPF1, UPP1, UROD, USO1, USP10, USP14, USP15, USP24, USP39, USP47, USP5, USP7, USP9X, UTRN, UXS1, UXT, VAC14, VAMP2, VAMP3, VAMP7, VAMP8, VARS1, VASP, VAT1, VBP1, VCL, VCP, VIM, VPS25, VPS26A, VPS26B, VPS28, VPS29, VPS33A, VPS35, VPS35L, VPS36, VPS37B, VPS37C, VPS45, VPS4A, VPS4B, VPS51, VPS53, VTA1, WARS1, WASF2, WASL, WBP2, WDFY1, WDR1, WDR12, WDR26, WDR33, WDR4, WDR44, WDR48, WDR5, WDR6, WDR77, WDR82, WNK1, XPNPEP1, XPO1, XPO4, XPO5, XPO7, XPOT, XRCC5, XRCC6, XRN2, YARS1, YBX1, YBX3, YES1, YKT6, YPEL5, YRDC, YTHDF2, YWHAB, YWHAE, YWHAG, YWHAH, YWHAQ, YWHAZ, ZC3HAV1, ZDHHC5, ZFR, ZNF207, ZNRD2, ZPR1, ZW10, ZYX, ZZEF1
Column: pnas.2424678122.sd02.xlsx-Insulin_Receptor_for_Dan_paper-Gene_Names_primary

Paper: PMC12167996 (part 2 of 2)
